Paper: PMC7002335
Gene lists read by software from the paper's tables and supplementary files (Rummagene). Names were converted to human gene symbols, whatever the organism studied; row order is not kept.

Column: 10339_2019_Article_948.nxml--Condition
Caption: The study was a **2**  Examples for the 16 conditionsC1C2C3C4C5C6C7C8C9C10C11C12C13C14C15C16
Genes (10): C12orf57, C2, C3, C4A, C5, C6, C7, C9, PLAC8, SUPT20H
